Gene lists read by software from the paper's tables and supplementary files (Rummagene). Names were converted to human gene symbols, whatever the organism studied; row order is not kept.

Genes (23): TCAP SGCA MYOT GMPPB DES TRAPPC11 DNAJB6 TTN POMT2 POMT1 FKTN SGCG DYSF FKRP LMNA ANO5 DAG1 SGCD TRIM32 SGCB CAV3 CAPN3 PLEC
Column: am-2020-04-207.nxml--Gene_symbol
Caption: LGMD nomenclature adopted a progressive alphabetical letter indicating the order of gene mapping identification (**Tab. I**)  Genetic classification of LGMDMYOTLMNACAV3DNAJB6TPNO3-CAPN3DYSFSGCGSGCASGCBSGCDTCAPTRIM32FKRPTTNPOMT1ANO5FKTNPOMT2POMGnT1DAG1PLEC1DESTRAPPC11GMPPB

Paper: PMC7783424
